Paper: PMC6882294
Source: Rummagene, which extracts columns of genes from supplementary tables. Genes are given as human symbols even where the study used another organism, and not in the table's order.

Column: fphys-10-01430.nxml--Gene
Caption: template amount. The gene-specific primers used for mRNA quantification by RT-qPCR were shown in **Table 2**  Primer sequences for RT-qPCREF1αTNFαIL1βIL8IL10IL11βTGFβ1CASP8CASP10CASP9CASP3PCKFBPaseG6PaseFOXO1ACC1FASNLPIN1DGAT1PPARγATGLHSLMGLCPT1αPPARαSREBP1
Genes (14): CASP10, CASP3, CASP8, CASP9, CXCL8, DGAT1, FASN, FOXO1, G6PC1, IL10, LIPE, LPIN1, PNPLA2, SREBF1
